Paper: PMC3679108
Gene lists read by software from the paper's tables and supplementary files (Rummagene). Names were converted to human gene symbols, whatever the organism studied; row order is not kept.

Column: pone.0065420.s002.pdf-0-I0_G1
Caption: local duplications after 2R. In contrast, GLP1R and GIPR were located on different chromosomes (**Fig. S2**)  Synteny for the chromosomal locations of GCRPR family genes in vertebrates. A, The genome locations of GCRPR, GCGR, GLP2R, GLP1R, GIPR, and their neighboring genes in vertebrates, including human, anole, chicken, Xenopus, zebrafish, medaka, tetraodon, and stickleback are shown. Orthologous genes are aligned on the same column. Chromosome numbers are shown above the indicated gene, and the gene locations (megabase) are shown beneath the gene. The absence of the receptor genes is indicated by white boxes with broken lines, below which ‘x’ is labeled. The positions of each gene block in the gnathostome ancestor chromosome (GAC) in the N-models are indicated at the top of the column. B, Local duplication of GCGR, GLP2R, GCGPR, and GLP1R after two rounds of whole genome duplication. GIPR and its neighboring genes are aligned on human chromosome 19 of GAC G2. Although GCGR, CCRPR, GLP2R, and GLP1R are on different GAC blocks, they are aligned on one paralogon based on synteny with GIPR-containing paralogon. Two additional paralogons missing GCGR family members were identified by synteny analyses. Human chromosome numbers are shown above the indicated gene, and the gene locations (megabase) are shown beneath the gene. Ohnologs of each gene on different paralogons were aligned on the same column with the same colors and connected by straight lines. Paralogs were connected by a dashed line. Local duplications were indicated by curved lines.(PDF)  Click here for additional data file
Genes (10): DHX34, GRIN2D, KCNK6, LGALS4, LGALS7, LGALS7B, PPP1R12C, PPP1R13L, SACK1E, SIRT6
